Gene lists read by software from the paper's tables and supplementary files (Rummagene). Names were converted to human gene symbols, whatever the organism studied; row order is not kept.

Genes (665): ABCA1, ABCG1, ABI3BP, ACKR3, ACTBL2, ACTG2, ACTR3C, ADAM23, ADAM28, ADAMTS15, ADAMTS17, ADAMTSL3, ADCY5, ADD2, ADGRF1, ADM, AFP, AGBL4, AGR2, AHRR, AIF1L, AKAP12, AKR1C2, ALDH1A2, ALOX5, ALPK2, ALPP, AMPH, ANGPTL2, ANKRD7, ANO1, ANO2, ANO3, ANXA8L1, APBB1IP, APCS, APOBEC3G, APOL4, AQP1, AQP5, AR, AREG, ARHGEF16, ARK2C, ARSI, ASTN1, ATP1A2, ATP2A3, ATP2B2, ATP6V0D2, ATP8A2, B3GNT8, B4GALNT1, B4GALNT3, BCHE, BCL2A1, BEND5, BEX5, BMP10, BMP2, BPI, BST2, BTG2, C11orf86, C16orf54, C1orf115, C1orf116, C2, C4BPB, C5orf46, C7orf57, CACNA1F, CACNA2D3, CACNG7, CAMK2A, CARMIL3, CASP1, CATSPERT, CBY2, CCBE1, CCDC197, CCDC3, CCDC74A, CCDC81, CCL14, CCL16, CCL2, CCL23, CCN4, CCR3, CCR5, CCRL2, CD28, CD4, CD96, CDA, CDC50B, CDH11, CDH3, CDK20, CEMIP, CES3, CFAP144, CFAP46, CFI, CFP, CGNL1, CHI3L2, CHN2, CHRM3, CHST9, CLDN11, CLDN2, CLDN3, CLDN4, CLDN9, CLIC3, CMPK2, CNGA1, CNGB3, CNKSR1, CNN1, CNTN1, CNTN5, COL19A1, COL1A1, COL1A2, COLEC12, COX7B2, CPA3, CPNE7, CPXM1, CRACDL, CREG2, CRHBP, CRISPLD1, CRTAM, CSF2RB, CSF3, CST1, CST2, CST4, CST6, CTAGE1, CX3CL1, CXCL11, CXCL16, CXCR4, CYGB, CYP1B1, CYP24A1, CYP51A1, DACT2, DAPK1, DCLK1, DDIT4L, DENND1C, DENND2A, DENND2D, DEPDC7, DGKG, DIRAS1, DIRAS3, DMD, DNALI1, DNER, DOCK10, DOK6, DOK7, DPEP1, DRC11, DRD2, DRGX, DTNA, DUSP1, DZIP1, EAF2, EBI3, ECHDC3, ECM2, EEF1A2, EFEMP1, EHD3, ELMOD1, EMB, ENG, ENPP2, ENPP5, EPHA10, EPHB3, EPHB6, EPHX2, EPN3, ESM1, EXOC3L4, FAM107A, FANK1, FAP, FAT2, FBLN1, FBLN5, FBXL7, FCGBP, FCGR2C, FCRL6, FFAR4, FGF13, FGF19, FGFBP1, FKBP10, FLT1, FMO3, FMOD, FOLR1, FOXA1, FOXO6, FPR1, FPR2, FPR3, FRMD7, FYB1, GABBR2, GAL, GALNT14, GALNT16, GALNT18, GALNT9, GASK1B, GCKR, GCNT4, GDF15, GFPT2, GGACT, GGT1, GIMAP8, GIP, GPR143, GPR158, GPR37, GPR85, GPR87, GPRC5C, GPRIN2, GRAMD1B, GSN, GUCY1A2, GYG2, GYPC, HAS2, HAVCR1, HCN2, HECW2, HENMT1, HES4, HLA-DOA, HLA-DPA1, HNF1B, HOXB5, HOXB6, HPDL, HR, HS3ST3A1, HSD11B1, HSD3B1, HSPA1A, HSPB8, HTR1B, HTR1D, HTRA3, ID2, IFI27, IGDCC4, IGFBP2, IGFN1, IGSF1, IGSF3, IGSF9B, IL12RB1, IL13RA2, IL17REL, IL1A, IL1B, IL1RN, IL20RA, IL2RB, IL32, IL6R, IL7, INSC, INSYN2B, IQGAP2, IRX2, ISLR, ISLR2, JAG2, JAKMIP3, JCAD, KBTBD8, KCNE4, KCNJ12, KCNK2, KCNQ3, KCNT2, KCTD15, KCTD19, KEL, KIF21B, KIF26B, KIF6, KISS1, KLF14, KNDC1, KRT17, KRT19, KRT23, KRT33B, KRT5, KRTAP2-3, LAD1, LAIR2, LAMA1, LAMA4, LAMP3, LBH, LCP1, LCT, LCTL, LGALS12, LGALS9B, LGALS9C, LGR6, LIN7A, LIPG, LLGL2, LMO2, LMTK3, LMX1B, LOC102723475, LPAR6, LRAT, LRMDA, LRRC61, LRRC75B, LUM, LYL1, LYPD1, MAGEA12, MAGEB2, MAGEC1, MAGEC2, MAL2, MEGF6, MELTF, METRNL, MMP1, MMP17, MMP2, MMP3, MPP4, MPZ, MRAP2, MRGPRX4, MSI2, MSX2, MT1M, MUC1, MUC15, MUC2, MUC5AC, MUC5B, MVB12B, MXRA8, MYCBPAP, MYL10, MYO1D, MYO1F, MYO1G, MYO7B, NALF1, NAT16, NCAM2, NCKAP1L, NDRG2, NEDD9, NEFH, NELL2, NGF, NKD1, NKX1-2, NLRP10, NLRP3, NOS3, NOXA1, NPL, NPNT, NR4A1, NRG2, NRK, NTF3, NTRK2, NTRK3, NXF3, NYAP1, NYAP2, ODAPH, OGDHL, OR10A3, OR2B11, OR2M3, OR2T4, OVCH2, P2RX7, P2RY1, P2RY2, P2RY6, P3H3, PADI1, PADI2, PADI3, PADI4, PAPPA, PAPPA2, PARM1, PARP15, PARP8, PARVB, PBX1, PCBP3, PCDH1, PCDHB2, PCDHB4, PCSK1N, PCSK4, PCSK5, PDE1C, PDE2A, PDE3A, PDGFB, PDGFD, PDGFRB, PHACTR1, PHETA2, PHGDH, PI15, PI16, PIK3CG, PKIB, PLA2G4A, PLAAT2, PLAAT4, PLAAT5, PLB1, PLCB1, PLCXD2, PLD5, PLEKHA7, PLEKHG4, PLEKHS1, PLXDC2, PLXNA4, PODNL1, POU3F2, PPM1E, PPM1J, PRDM16, PRELP, PROKR1, PRR5, PRRX1, PRSS2, PRSS35, PRUNE2, PSG1, PSG5, PSG7, PSG8, PSG9, PSTPIP1, PTGFR, PTGS2, PTK7, PTPRN2, QPCT, RAB17, RAB7B, RAPGEF5, RARRES2, RASEF, RASL10A, RBM20, RBM47, RCSD1, REEP1, RERG, RFLNA, RFLNB, RNASE1, RNF128, RNF150, RNF208, RNF224, RNF43, ROBO1, ROBO2, RORA, RORB, RORC, RPS6KA6, RSAD2, RTN1, RTN4R, RTP3, S100Z, SAA1, SAA2, SACK1A, SACK1B, SACK1H, SALL2, SAMD5, SCN2A, SCNN1A, SDR16C5, SEL1L3, SELPLG, SEMA3B, SEMA5A, SERPINA1, SERPINA9, SERPINB2, SERPINB5, SERPINB7, SESN3, SETBP1, SH2D2A, SH3PXD2B, SH3TC1, SHC2, SHISA2, SHISAL1, SHROOM3, SHROOM4, SIDT1, SIRPB1, SLAMF7, SLC13A3, SLC13A4, SLC14A1, SLC16A12, SLC16A2, SLC16A6, SLC19A3, SLC1A7, SLC22A1, SLC29A4, SLC30A10, SLC34A3, SLC6A12, SLC7A4, SLCO2A1, SMKR1, SMOC1, SNAP25, SNCAIP, SNCG, SOBP, SORL1, SOST, SOX5, SPARC, SPDEF, SPHK1, SPINK4, SPMIP8, SPN, SPOCK1, SPON2, SRGN, SSX1, ST6GALNAC3, STOX2, STRA6, SUSD2, SUSD3, SYK, SYNDIG1, SYPL2, SYT12, SYT13, SYT16, SYT9, SYTL1, SYTL3, TCEAL7, TCF21, TCN1, TEK, TENM1, TENM2, TENM4, TESC, TEX15, TFAP2C, TFEB, TFF2, TFF3, TG, THRB, TIE1, TLE2, TLL1, TLR7, TM4SF18, TMC5, TMEM130, TMEM169, TMEM178A, TMEM184A, TMEM244, TMEM40, TMEM98, TNFRSF8, TNFSF10, TNFSF18, TNFSF4, TNNC1, TNS4, TOGARAM2, TP53I11, TRAPPC6A, TRIM29, TRIM71, TRIML2, TRPC4, TSPAN8, TSPOAP1, TSTD1, TTLL2, TTPA, TUB, UNC5B, UPB1, VASN, VAT1L, VAV1, VEPH1, VSTM2L, VSTM4, VTN, VWA1, VWA5A, WDR72, WNT1, WNT5A, WT1, ZC3H6, ZG16B, ZIC2, ZNF114, ZNF300, ZNF467, ZNF503, ZNF804A, ZP1, ZP3
Column: ijbsv18p4233s2.xlsx-Supplementary_Table_1-gene
Caption: Supplementary tables  Click here for additional data file

Paper: PMC9274485
